Paper: PMC8260299
Source: Rummagene, which extracts columns of genes from supplementary tables. Genes are given as human symbols even where the study used another organism, and not in the table's order.

Column: JO2021-5570088.nxml--Gene_name
Genes (5): CUX2, GAPDH, ONECUT1, PLAG1, POU2F1
